Paper: PMC13685767
Source: Rummagene, which extracts columns of genes from supplementary tables. Genes are given as human symbols even where the study used another organism, and not in the table's order.

Column: ijbsv22p8348s1.pdf-1-Unnamed_0
Genes (6): CD274 CD4 CD8A GAPDH PXN RAB7A
